Source: Rummagene, which extracts columns of genes from supplementary tables. Genes are given as human symbols even where the study used another organism, and not in the table's order.

Genes (125): ADCY4 KRT25 CREB5 ADCY8 KRT12 KRT14 KRT17 GNAI1 KRT28 OPRM1 RARA BCL2 ATF4 AKT3 HRAS KCNJ3 PIK3CB ATF6B GRM1 KRT24 PGR KRT16 KRT13 KRT32 PLCB3 ADCY9 HSPA1L HSPA1A ITPR3 KRT35 EGFR SRC CALML6 AKT1 HSP90AA1 AKT2 TGFA GNAI2 PIK3CD TFF1 CALML3 KCNJ6 CALM3 SP1 FKBP4 CALML5 KRT9 NOS3 MMP2 PLCB4 KRAS FKBP5 CREB3L2 PLCB2 HSPA6 ADCY7 MAPK3 SHC2 ADCY2 PIK3CA PIK3R1 CTSD KRT23 CREB1 GABBR2 PLCB1 ESR2 CALM2 KRT27 MAP2K1 KRT33B PRKCD SHC4 ATF2 GRB2 KRT15 KRT36 KRT26 GNAQ RAF1 MMP9 CREB3 EBAG9 NRAS HSP90AB1 MAPK1 MAP2K2 GPER1 ITPR2 KRT38 HSPA2 KRT40 GNAI3 KRT18 KRT10 XYLT2 CREB3L1 ADCY3 HSPA8 FOS PIK3R3 SHC1 CALML4 GNAO1 KRT37 KRT20 GABBR1 ADCY6 KRT19 ITPR1 ESR1 JUN GNAS CREB3L4 KRT31 KRT39 KRT33A HSPA1B SHC3 KRT34 PIK3R2 ADCY1 HBEGF CREB3L3 KCNJ15
Column: elife-85246-fig3-data1.xlsx-Sheet1-genelist
Caption: estrogen receptor signaling pathway (genes belonging to estrogen receptor signaling pathway are provided in **Figure 3—source data 1**)  Gene list in estrogen receptor (ER) signaling pathway summarized by KEGG database for Figure 3g

Genes (103): E2F1 HDAC1 ATR RBL1 GADD45G YWHAE CHEK2 ORC3 CCND2 YWHAG E2F2 CCNA2 MYC CDKN1B CHEK1 CDC27 ANAPC5 SKP2 RBX1 MAD2L2 CDC25B CDKN1A GADD45A SKP1 BUB1B HDAC2 TTK ZBTB17 GSK3B CCNB1 SARM1 CDC23 CDC14A CDK1 CDC16 TP53 CDK4 CDC14B E2F5 ABL1 ANAPC13 APC2 SMC3 EP300 CDC7 YWHAB CDK7 CUL1 TGFB1 SMC1A CCNB2 CDKN2D CCNE1 SFN YWHAQ CDC20 CDC45 ANAPC10 CDC6 ORC1 CDKN1C PLK1 CREBBP CCNB3 WEE2 E2F3 CDK6 CCND1 PRKDC SAMD4A WEE1 CCND3 ORC2 CDKN2B ANAPC11 BUB3 YWHAZ RB1 TFDP1 E2F4 YWHAH GADD45B ATM CDC26 CDK2 TFDP2 TGFB2 CDC25C CDH1 CCNH STAG2 PTTG1 SMC1B TGFB3 CDKN2C STAG1 MDM2 CDKN2A PCNA CDC25A DBF4 RBL2 BUB1
Column: elife-85246-fig3-data2.xlsx-Sheet1-genelist
Caption: belonged to cell cycle genes (genes belonged to cell cycle gens are provided in **Figure 3—source data 2**)  Gene list in cell cycle genes summarized by KEGG database for Figure 3h

Paper: PMC9822241
